Source: Rummagene, which extracts columns of genes from supplementary tables. Genes are given as human symbols even where the study used another organism, and not in the table's order.

Genes (5): CD40 CD80 CD83 CD86 ICAM1
Column: 12967_2015_Article_528.nxml--Molecule
Caption: in gold standard DC, while the two alternative DC had an enhanced expression of CCL**3**  cDNA array data of chemokine and chemokine receptor genesGold st (#2)aCCL5CCL17CCL4L1CCL4L2CXCL8CCL3L3CCR7CXCL11CXCL9CCL22CXCL16

Genes (11): CCL17 CCL22 CCL3L3 CCL4L1 CCL4L2 CCL5 CCR7 CXCL11 CXCL16 CXCL8 CXCL9
Column: 12967_2015_Article_528.nxml--Gene

Paper: PMC4467838
